Gene lists read by software from the paper's tables and supplementary files (Rummagene). Names were converted to human gene symbols, whatever the organism studied; row order is not kept.

Genes (8): C12orf57 C2 C3 C4A C5 C6 C7 C9
Column: 41564_2025_2182_MOESM4_ESM.xlsx-Source_Data_Extended_Data_Fig5D-Unnamed_1

Paper: PMC12669032
